Paper: PMC2706314
Gene lists read by software from the paper's tables and supplementary files (Rummagene). Names were converted to human gene symbols, whatever the organism studied; row order is not kept.

Column: v1.xml-Table_2-Unnamed_1
Genes (37): NPY, LGALS8, GRN, NEK2, CD33, CYP2E1, LAMA4, COL17A1, UBE2C, PEX6, SLC39A6, UBE2B, CRABP1, TNNT1, LAMC1, CXCL8, ARHGEF16, CTNND1, DAZAP2, NRG1, FH, ACSM3, CAPG, DMAC2L, UGP2, EGFR, UBE4A, SERPINA7, PRKCA, TFDP2, CHI3L2, GMFB, ITGA2, CXCL12, HERPUD1, HIBCH, RAB5A
